Gene lists read by software from the paper's tables and supplementary files (Rummagene). Names were converted to human gene symbols, whatever the organism studied; row order is not kept.

Genes (69): ENPP2, LSP1, MSLN, CD36, VNN1, SELENOP, ITGA2B, CAVIN2, TRH, HGF, GASK1B, MAP7, PLA2G4A, SLC40A1, HOXA10, RUNX1T1, TCF4, VCAN, ELANE, ADCY7, FAM241A, HOXB3, PBX3, SPINK2, CD109, SOCS2, MEIS1, MMRN1, MARCKS, TMEM273, ADGRG1, CX3CR1, LAPTM4B, NKX2-3, PLXNC1, PRKAR2B, BEX3, HOXB2, RAB27B, HOPX, THBS1, ST18, INPP4B, TNS3, TSPAN2, KCTD12, SEL1L3, ZBTB38, FCN1, CLEC5A, PALM2AKAP2, ANGPT1, HOXA3, COL4A5, CLU, CPNE3, C3orf80, MPO, PPBP, POU4F1, SLC44A1, EREG, HOXA5, FRMD4B, CPNE8, TCEAL9, NDFIP1, DDIT4, MPP7
Column: Table1.docx-0-SYMBOL
Caption: Click here for additional data file

Genes (9): CD109, CPNE8, SPINK2, CPNE3, PLXNC1, SLC40A1, DDIT4, LSP1, INPP4B
Column: fgene-14-1131159.nxml--Gene_name; fgene-14-1131159.nxml--Prognostic_genes; fgene-14-1131159.nxml--Gene
Caption: results for K-M and HR were obtained for the validation dataset (GSE37642) (Figure 3; **Table 4**)  The estimated hazard ratio of each prognostic gene included in the Cox regression for the independent test dataset (GSE37642)CD109CPNE3CPNE8DDIT4INPP4BLSP1PLXNC1SLC40A1SPINK2

Paper: PMC9971493
